Source: Rummagene, which extracts columns of genes from supplementary tables. Genes are given as human symbols even where the study used another organism, and not in the table's order.

Genes (8): SHMT2 SLC1A4 SLC1A5 SLC38A1 SLC38A2 SLC3A2 SLC7A11 SLC7A5
Column: 10565_2026_10270_MOESM1_ESM.docx-1-Transporter_gene

Genes (24): CLN3 GRIA1 KCNJ8 PDPN RGS4 SLC1A1 SLC1A4 SLC1A5 SLC25A13 SLC38A1 SLC38A10 SLC38A2 SLC3A2 SLC43A2 SLC66A1 SLC6A8 SLC6A9 SLC7A1 SLC7A11 SLC7A2 SLC7A5 SLC7A7 UCP2 ZNF469
Column: 10565_2026_10270_MOESM7_ESM.xlsx-Fig_1E-Unnamed_0

Genes (5): SLC1A5 SLC38A2 SLC3A2 SLC7A11 ZNF469
Column: 10565_2026_10270_MOESM7_ESM.xlsx-Fig_1F-Unnamed_0; 10565_2026_10270_MOESM7_ESM.xlsx-Fig_1G-Unnamed_0

Genes (12): P4HA1 P4HA2 SHMT2 SLC1A4 SLC25A13 SLC3A2 SLC43A2 SLC66A1 SLC6A9 SLC7A1 SLC7A5 ZNF469
Column: 10565_2026_10270_MOESM7_ESM.xlsx-Fig_6D-Unnamed_0

Genes (5): P4HA1 P4HA2 SLC1A4 SLC36A1 ZNF469
Column: 10565_2026_10270_MOESM7_ESM.xlsx-Fig_6E-Unnamed_0

Genes (12): SHMT2 SLC1A4 SLC1A5 SLC25A13 SLC3A2 SLC43A2 SLC6A9 SLC7A1 SLC7A11 SLC7A2 SLC7A5 ZNF469
Column: 10565_2026_10270_MOESM7_ESM.xlsx-Fig_8D-Unnamed_0

Genes (5): SHMT2 SLC1A4 SLC7A1 SLC7A5 ZNF469
Column: 10565_2026_10270_MOESM7_ESM.xlsx-Fig_8E-Unnamed_0

Paper: PMC13785370
